Paper: PMC2631587
Source: Rummagene, which extracts columns of genes from supplementary tables. Genes are given as human symbols even where the study used another organism, and not in the table's order.

Column: 1471-2407-9-3.nxml--Name
Caption: (Invitrogen). After removal of potentially contaminating genomic DNA by DNAse digestion and LiCl precipitation, **1**  Primer sequences used in Q-RTPCR analysisSXRiNOSeNOSnNOSp53p21BAXPUMACYP3A4Calmodulinβ-actinGAPDH
Genes (8): BAX, CYP3A4, TCEAL1, NR1I2, NOS3, BBC3, NOS1, GAPDH
